Gene lists read by software from the paper's tables and supplementary files (Rummagene). Names were converted to human gene symbols, whatever the organism studied; row order is not kept.

Genes (213): ACVR1, ACVR1B, ACVR1C, ACVR2A, ACVR2B, ACVRL1, ADAM9, AMH, AMHR2, APC, APPL1, APPL2, ARHGEF18, ARRB2, ATP1B4, BAMBI, BMP10, BMP2, BMP4, BMP5, BMP6, BMP7, BMP8A, BMP8B, BMPR1A, BMPR1B, BMPR2, CBL, CCNC, CCNK, CCNT1, CCNT2, CDH1, CDH5, CDK8, CDK9, CDKN2B, CER1, CGN, CHRD, CHRDL1, CITED1, CITED2, CLDN5, COL1A2, COL3A1, COMP, CREB1, CREBBP, CUL1, DCN, DRAP1, DUSP15, DUSP22, E2F4, E2F5, EIF3I, ENG, EP300, F11R, FERMT2, FKBP1A, FNTA, FOS, FOXH1, FSHB, FST, FSTL1, FSTL3, FURIN, FUT8, GCNT2, GDF10, GDF15, GDF2, GDF5, GDF6, GDF7, GDF9, GREM2, HDAC1, HIPK2, HPGD, ID1, ID2, ID3, ID4, IFNG, INHBA, INHBB, INHBC, INHBE, ITGB5, ITGB6, ITGB8, JUN, JUNB, KLF10, LEFTY1, LEFTY2, LPXN, LRRC32, LTBP1, LTBP2, LTBP3, LTBP4, MAP2K1, MAP3K7, MAPK1, MAPK3, MEN1, MSTN, MTMR4, MYC, NCOR1, NCOR2, NEDD4L, NEDD8, NLK, NODAL, NOG, NRROS, NSA2, PARD3, PARD6A, PARP1, PITX2, PMEPA1, PML, PPM1A, PPP1CA, PPP1CB, PPP1CC, PPP1R15A, PPP2CA, PPP2CB, PPP2R1A, PPP2R1B, PRKCZ, PTK2, PTPRK, PXN, RBL1, RBL2, RBX1, RHOA, RNF111, ROCK1, ROCK2, RPS27A, RPS6KB1, RPS6KB2, SERPINE1, SIRT1, SKI, SKIL, SKP1, SMAD1, SMAD2, SMAD3, SMAD4, SMAD5, SMAD6, SMAD7, SMAD9, SMURF1, SMURF2, SNW1, SP1, SRC, STRAP, STUB1, TAB1, TAB2, TAB3, TFDP1, TFDP2, TGFB1, TGFB2, TGFB3, TGFBR1, TGFBR2, TGFBR3, TGFBR3L, TGFBRAP1, TGIF1, TGIF2, THBS1, THBS2, THBS3, THBS4, TNF, TP53, TRIM33, TWSG1, UBA52, UBB, UBC, UBE2D1, UBE2D3, UBE2M, UCHL5, USP15, USP9X, USP9Y, WDR7, WFIKKN2, WWTR1, XPO1, ZFYVE16, ZFYVE9, ZMIZ1, ZYX
Column: mmc1.docx-0-Table_S1_TGF-β_genes_obtained_from_previous_study
Caption: Supplementary data 1

Paper: PMC10205544
